Paper: PMC3712504
Source: Rummagene, which extracts columns of genes from supplementary tables. Genes are given as human symbols even where the study used another organism, and not in the table's order.

Column: v1.xml-Table_2-Gene_set
Genes (9): AR DDIT3 FOXD3 FOXI3 NF1 NKX2-1 NKX2-5 PAX8 PDX1
